Source: Rummagene, which extracts columns of genes from supplementary tables. Genes are given as human symbols even where the study used another organism, and not in the table's order.

Genes (953): ABCC4, ABHD11, ABHD14B, ABHD17A, ABHD8, ABLIM3, ABRACL, ACAP3, ACD, ACKR5, ACTA2, ACTR1A, ADAM19, ADAM9, ADAMTS2, ADAMTSL4, ADD1, ADH5, ADORA2B, AFAP1, AGPAT2, AGPAT3, AHNAK, AIFM2, AIRIM, AKAP12, AKAP17A, AKIRIN1, AKT2, ALAS1, ALKAL2, ALOX12, AMDHD2, AMPD2, AMPD3, ANKLE2, ANKRD13A, ANKRD33B, ANKRD54, ANTXR1, ANXA6, AP1M1, AP1S1, AP2A1, AP2A2, APBB1, APEH, APEX1, APIP, APOBEC3C, ARFGAP3, ARHGAP22, ARHGEF2, ARID5A, ARL16, ARL6IP5, ARL8A, ARMC5, ARRDC1, ARRDC3, ASPHD1, ATAD3B, ATF4, ATG9A, ATOSB, ATP2B4, ATP5MC1, ATP5MC2, ATP5MC3, ATP8B1, ATXN7L3, AXL, B2M, BAG1, BANF1, BCAT1, BCKDK, BCL6, BCL7B, BCS1L, BID, BIRC2, BIRC5, BIVM, BLOC1S6, BMERB1, BOK, BRD2, BRK1, BSDC1, BSG, BTN2A1, C11orf98, C14orf132, C19orf12, C19orf25, C19orf67, C1orf174, C1orf198, C1orf74, C21orf58, C7orf25, C8orf58, CACNB3, CALHM5, CAMTA2, CANT1, CAPN10, CAPN2, CAPNS1, CARD19, CARHSP1, CASC3, CCDC43, CCDC80, CCDC9, CCDC97, CCM2, CCNF, CCNL2, CD274, CD81, CD99, CDC16, CDC20, CDC37, CDC42SE1, CDCA3, CDCA5, CDH11, CDIP1, CDPF1, CDR2L, CDT1, CENATAC, CEP295NL, CERK, CERS2, CES2, CGGBP1, CHCHD5, CHMP1B, CHMP4A, CHRNG, CHST3, CIART, CIB1, CIMAP1A, CISD3, CISH, CLDN11, CLDN12, CLIP2, CLMP, CLP1, CLTB, CMTM3, CNKSR3, CNN2, CNP, CNPY4, COASY, COL12A1, COL4A1, COL5A1, COL7A1, COLGALT1, COPA, COQ4, CORO1B, COX6B1, COX7A2, CPT1A, CPTP, CREB3L1, CSF1, CSK, CSNK1G2, CSRNP1, CSTB, CSTF2T, CTDP1, CTHRC1, CTIF, CTSB, CTSW, CTSZ, CTTNBP2NL, CWC25, CYB5R3, DAPK3, DBN1, DCLRE1B, DCTD, DCTN2, DCTN3, DDA1, DDAH2, DDR2, DDT, DEF8, DENND2B, DENND5A, DERL2, DGAT1, DHRS1, DIP2C, DKK3, DLC1, DMAP1, DNAL4, DNASE1, DOHH, DOT1L, DPF2, DRAM1, DUSP14, DUSP18, DVL1, DVL3, DZIP1L, E2F4, E4F1, ECE1, ECHDC2, EEF1B2, EEF1G, EGFR, EHD2, EIF2B2, EIF2B5, EIF3F, ELK3, ELOF1, EMC4, EME2, EMP3, ENG, EPAS1, EPHB2, ERCC1, ETHE1, ETV3, ETV6, EVA1A, EVC, F2R, FADS1, FAM107B, FAM114A1, FAM220A, FARP1, FAT1, FBH1, FBLN5, FBRS, FBXO42, FGFR1, FHIP2B, FKBP10, FKRP, FLCN, FLII, FLNB, FLNC, FOXK1, FOXN3, FPGS, FRMD4A, FRMD8, FSCN1, FTSJ1, FUOM, FURIN, FZR1, G6PD, GAK, GALE, GALNT2, GALT, GAS6, GATD1, GEMIN4, GGN, GGNBP2, GJC2, GLIPR1, GLMP, GLS2, GLT8D1, GLYCTK, GMPPB, GNA11, GNAT2, GNB3, GNB4, GNPTG, GOLGA3, GOLT1B, GON7, GORASP1, GOSR2, GPAA1, GPATCH3, GPC1, GPN2, GPR161, GPR18, GPRIN1, GPX8, GRHPR, GRINA, GRK5, GRN, GSDME, GSTK1, GTF2F1, GTF2H4, GTPBP1, GTPBP2, GTSE1, GYPC, GYS1, H2AZ1, H3-3A, H6PD, HACL2, HASPIN, HDAC1, HDAC4, HDAC5, HDLBP, HECTD3, HFE, HINT1, HNRNPUL2, HOMER3, HOXB6, HOXB7, HS3ST3B1, HSBP1L1, HSP90AA1, HUS1B, HYPK, IBA57, IFIT5, IFNGR2, IGF2BP1, IKBIP, IL15RA, IL18BP, IL1B, IL4R, INO80E, INPP5E, INSYN2A, INSYN2B, IRF1, IRF2, IRGQ, ISYNA1, ITGA3, ITGA5, JAG1, JCAD, JMJD7, JOSD1, JTB, KANK2, KCNG1, KCTD7, KDELR1, KDM4B, KIF3B, KIFC3, KIRREL1, KLF11, KLF7, KLHL21, KMT2B, KPNA2, LAMB1, LAMB2, LAMC1, LAMP1, LAMTOR4, LARP6, LCAT, LDHB, LEAP2, LEMD2, LENG1, LEPROT, LIMA1, LITAF, LIX1L, LMBR1L, LMF2, LMNA, LMNB2, LONP1, LPAR1, LRIG3, LRRC4, LRRC47, LRWD1, LSM2, LTBR, LTO1, LUZP1, LY6E, LYL1, LYSET, MAFF, MAP1A, MAP1B, MAP2K2, MAP2K7, MAP3K12, MAP4, MAP6D1, MAPK8IP3, MAT2A, MATCAP1, MBOAT7, MCAM, MCRIP1, MEAK7, MED11, MED17, MED19, MED25, MED29, MED7, METRNL, METTL23, MGST3, MIB2, MICAL1, MICOS13, MIEF1, MIEN1, MIMS2, MIS12, MISFA, MLX, MNT, MOB3A, MOCS3, MOGS, MOSPD3, MPI, MPZL1, MRAS, MRC2, MRI1, MRM2, MRPL18, MRPL23, MRPL24, MRPL49, MRPS17, MRPS24, MRTFA, MSANTD3, MTCL2, MTERF1, MTMR11, MTRFR, MUL1, MYD88, MYDGF, MYL6B, MYLK, MYO10, MYO1C, MYO9B, MZT2A, MZT2B, NAA10, NACC2, NAIF1, NARF, NAT9, NCAPH2, NCK2, NCS1, NDE1, NDUFA3, NDUFB7, NDUFB8, NECAP2, NECTIN2, NEIL2, NEXN, NFIC, NFKBIB, NHP2, NID2, NIP7, NIPAL3, NISCH, NLE1, NMB, NOC2L, NOL4L, NOP14, NPR3, NPRL2, NR2C2AP, NRAS, NRBP2, NTAN1, NUDC, NUTF2, NXN, NXPE3, OGFR, OMG, OPN1SW, ORMDL2, ORMDL3, OSMR, OSR1, OVOL3, OXA1L, OXSM, P3H4, P4HA2, P4HTM, PAQR7, PARVA, PCBP4, PCED1A, PCGF2, PCGF3, PCNA, PCP2, PDHB, PDK1, PEAK3, PEDS1, PELI3, PFDN2, PGBD4, PHETA2, PHF19, PHLDB1, PHYKPL, PIDD1, PIGC, PIGQ, PIGV, PIP4K2B, PIP5K1C, PITRM1, PLAG1, PLAUR, PLEKHA2, PLEKHF1, PLEKHG2, PLEKHM2, PLIN2, PLIN3, PLP2, PLSCR3, PMM1, PMP22, PODNL1, POLDIP2, POLE3, POLL, POLR1G, POLR2M, POLR3D, POMGNT1, POP5, PPARD, PPCDC, PPM1D, PPM1M, PPP1CA, PPP1R12C, PPP1R15B, PPP1R18, PPP6R2, PRAF2, PRDM1, PRELID3B, PRICKLE2, PRKAG2, PRNP, PRPSAP1, PRR13, PRRX2, PRSS53, PSENEN, PSMC3IP, PSMD6, PSMD8, PSMD9, PTDSS2, PTP4A2, PUSL1, PVR, PXDN, PYCR3, R3HDM4, RAB11FIP5, RAB13, RAB35, RAB43, RAD51D, RAD9A, RANGAP1, RASA3, RASSF1, RBBP6, RBM24, RBMS2, RBX1, RCN1, RECQL, RELT, RER1, REXO1, RFTN1, RFXANK, RGS12, RHOBTB1, RHOG, RIN1, RIN2, RIPOR1, RNF145, RNF152, RNF185, RNF187, RNF213, RNF25, RNF41, RNPEPL1, RPL10, RPL18A, RPL26L1, RPL29, RPL30, RPL32, RPL35A, RPL36A, RPL36AL, RPL37A, RPL4, RPL6, RPL7, RPS13, RPS24, RPS3A, RPS6KA4, RPUSD1, RPUSD2, RRP7A, RTCA, RUSC1, RUSF1, S100A11, S100A16, S1PR1, SAC3D1, SACS, SAMD11, SCAF1, SCAMP3, SCARA3, SCARF2, SCUBE3, SCYL1, SDF4, SDHAF2, SEC14L2, SEC24A, SEC61G, SELENOO, SELENOS, SEMA4C, SEPTIN1, SERP1, SERPINB6, SERPINE2, SETD1B, SF3B2, SFXN3, SGSM3, SH2B3, SH2D4A, SHARPIN, SIDT2, SIGMAR1, SIK2, SIN3B, SIRAL2, SIRPA, SLC12A4, SLC22A17, SLC25A11, SLC25A15, SLC25A24, SLC25A5, SLC25A51, SLC25A6, SLC27A1, SLC38A7, SLC39A1, SLC50A1, SLC66A2, SLC9D1, SLFN11, SLFN12, SLFN5, SMAD4, SMARCD2, SMDT1, SMIM11, SMIM12, SMIM20, SMIM26, SMOX, SMPD1, SMTN, SMUG1, SNAPC5, SNIP1, SNPH, SNX19, SNX9, SOD2, SORBS3, SPAG7, SPATA2, SPATA25, SPNS1, SPOUT1, SPPL2B, SPSB1, SRC, SRM, SRRD, SRRM5, SRSF5, SRSF6, SSR2, ST3GAL2, ST3GAL3, STARD13, STAT2, STAT3, STIMATE, STING1, STT3A, STX2, SUN2, SUV39H1, SYDE1, SYNC, SZT2, TADA2B, TAF13, TAF5L, TALDO1, TANGO2, TAPBP, TBC1D20, TBC1D22A, TBX5, TCAF1, TCF4, TCTA, TEX264, TFDP1, TGFB1, TGOLN2, THAP3, THAP4, THBS2, THOC6, TICAM1, TIMM17A, TIMP2, TIMP3, TIPRL, TLCD3A, TLN1, TM9SF1, TMA7, TMBIM1, TMED4, TMED9, TMEM106A, TMEM106C, TMEM109, TMEM129, TMEM140, TMEM14C, TMEM177, TMEM181, TMEM185B, TMEM204, TMEM208, TMEM240, TMEM42, TMEM43, TMEM60, TMEM94, TMX2, TNC, TNFAIP1, TNFRSF11B, TNIP1, TNIP2, TNPO2, TNS1, TNS3, TOLLIP, TOM1, TOMM22, TOP3B, TOR3A, TPGS1, TPRA1, TPRN, TRABD, TRABD2A, TRAPPC3, TRIAP1, TRIB3, TRIM28, TRIM3, TRIM46, TRIM62, TRIM68, TRMT2A, TRMU, TSC22D1, TSHZ3, TSPAN17, TSPO, TSR3, TST, TTC36, TTC7A, TTYH3, TUBB3, TUBB6, TUBGCP6, TWF2, TWIST2, TWSG1, TXN2, TXNDC17, TYMP, UAP1, UBAP2, UBB, UBE2S, UBR4, UBXN1, UBXN6, UCKL1, UHMK1, UHRF1, ULBP3, UQCC5, UQCR10, UQCR11, URGCP, URM1, UROD, USP19, USP35, UTP25, VAMP2, VGLL3, VOPP1, VPS29, WARS1, WDR81, WDR83, WLS, WNT5B, WSB2, WTIP, XAB2, XRCC6, YARS1, YARS2, YBEY, YPEL5, ZBED1, ZBTB21, ZBTB49, ZC3H7B, ZFAND2B, ZFP62, ZFTA, ZFTRAF1, ZFX, ZGPAT, ZKSCAN1, ZNF133, ZNF160, ZNF175, ZNF197, ZNF205, ZNF213, ZNF224, ZNF24, ZNF250, ZNF264, ZNF266, ZNF319, ZNF324, ZNF362, ZNF384, ZNF408, ZNF419, ZNF428, ZNF44, ZNF469, ZNF473, ZNF512, ZNF518B, ZNF543, ZNF548, ZNF552, ZNF618, ZNF625, ZNF628, ZNF672, ZNF687, ZNF689, ZNF692, ZNF701, ZNF707, ZNF74, ZNF747, ZNF764, ZNF778, ZNF805, ZNHIT1, ZNHIT3, ZSCAN20, ZSCAN22, ZSWIM4
Column: 13059_2021_2465_MOESM4_ESM.xlsx-NucS10-gene
Caption: in Additional file 1: Suppl. Notes, Fig. S16 and Additional files 2, 3 and **4**  Additional file 4. The lists of cell type-specific NucSs-genes for IMR90

Genes (820): A1BG, ABHD14A, ABHD14B, ABLIM3, ACAT1, ACTA2, ACTBL2, ACTG2, ACVRL1, ACY1, ADAM19, ADAMTS1, ADAMTS15, ADAMTS2, ADAMTS4, ADAMTSL4, ADCY7, ADGRA2, ADHFE1, ADIRF, ADM5, ADNP, ADORA2B, ADRB2, AGRP, AKAP12, AKIP1, ALCAM, ALDH1B1, ALDH2, ALDOC, ALKBH7, AMIGO2, ANGPTL4, ANKRD33B, ANKRD34A, ANKRD37, ANP32B, ANXA1, ANXA2R, APBA2, APOBEC3C, APOBEC3F, APOLD1, ARAF, ARHGAP11B, ARHGAP18, ARHGAP21, ARHGAP22, ARHGAP31, ARHGEF12, ARL4D, ARMCX2, ARNT2, ARSA, ARSI, ARSJ, ASPHD1, ATP10A, ATP10D, ATP1B1, ATP5MGL, AZI2, B4GALT1, B9D2, BAALC, BAHCC1, BAMBI, BANF2, BATF3, BBS12, BDKRB1, BDNF, BEST1, BICC1, BLZF1, BMAL1, BMF, BNC2, BPGM, C11orf91, C12orf75, C16orf86, C17orf75, C1QTNF1, C1QTNF5, C20orf141, C20orf144, C22orf23, C3orf18, C8orf48, CA12, CA9, CACNA1C, CALD1, CALHM5, CAMK1, CAMK2D, CAMK2N1, CAMKK1, CAPG, CARD16, CAVIN1, CAVIN2, CAVIN3, CCBE1, CCDC50, CCDC71L, CCDC80, CCDC85B, CCDC89, CCDC9B, CCL2, CCN1, CCN2, CCR10, CCR7, CD160, CD248, CD274, CD4, CD82, CDC42EP2, CDC42EP3, CDC42EP5, CDCP1, CDH6, CDK15, CDK6, CDPF1, CEBPD, CEP41, CERS5, CFAP68, CFB, CHAC1, CHN1, CHRDL2, CHST3, CLDN1, CLDN11, CLEC11A, CLEC14A, CLEC16A, CLEC3B, CLIC4, CMC2, CMTR2, CNKSR3, CNN1, CNNM2, CNST, COL13A1, COL1A1, COL1A2, COL3A1, COL5A2, COL6A1, COL8A1, COMMD5, COPZ2, COQ10A, CORO2B, COXFA4L2, CPA5, CPED1, CRYAB, CRYBA1, CSDC2, CSF1, CTAG2, CTDSPL, CUEDC1, CXCR5, CYBRD1, CYGB, CYTH3, DAAM2, DAB2, DACT1, DACT3, DCAF5, DCBLD1, DCLK2, DDAH1, DDR2, DDX41, DENND3, DENND5A, DEPP1, DERL1, DGCR6L, DISC1, DNAJB4, DNAJB7, DNAL4, DNALI1, DOCK5, DOK1, DPF3, DPYSL3, DSE, DUSP6, DYRK2, DYRK3, ECM1, EDNRA, EEPD1, EFCAB12, EFEMP2, EFS, EGFR, EGLN1, EHD4, EIF1, EIF3J, EIF4E, ELAC1, EMILIN1, EMP1, EMP3, ENKD1, ENO3, EPB41L2, EPHB2, EPOR, ERP29, ESAM, ETHE1, ETS1, EVA1B, EXTL2, F3, FAM131A, FAM167B, FAM180A, FAM187A, FAM24B, FAM50B, FAN1, FAS, FBN1, FBXL14, FBXO5, FCRLB, FDXACB1, FES, FGF1, FGF5, FGL2, FIBIN, FJX1, FKBP7, FLI1, FLNC, FLRT2, FMN1, FMN2, FMNL1, FMNL3, FOS, FOSB, FOSL1, FOXC2, FOXF1, FOXF2, FOXL1, FOXO3, FRMD6, FSD1L, FST, FTL, FUOM, FURIN, FZD2, FZD8, GABBR2, GADD45A, GALNT10, GALNT5, GALT, GAMT, GAS1, GBP1, GBP3, GCHFR, GDF5, GEM, GFAP, GIP, GJA1, GJC1, GJC2, GLIS3, GLRX, GLYCTK, GMNN, GNAI1, GNAT2, GNB4, GNG11, GNG12, GNG2, GP1BA, GPC2, GPR162, GPR37, GPRC5A, GREM1, GREM2, GSDME, GSTM4, GTF2F2, H1-1, H2AC17, H2BC17, H2BC5, H4C9, HAS2, HCST, HEY1, HFE, HIC1, HIVEP2, HLX, HMGA2, HMOX1, HOXA1, HOXA2, HOXA3, HOXA4, HOXA6, HOXB2, HOXB3, HOXB4, HOXB5, HOXB6, HOXB7, HRCT1, HRH1, HS3ST3A1, HSBP1L1, HSPA12A, HSPB2, HSPB3, HSPB6, HTR1D, HTRA1, HTRA3, HUNK, HYAL1, HYI, ICAM5, IFI27L2, IFI35, IFITM2, IFITM3, IGFBP3, IGFBP6, IGFBP7, IGSF6, IKBIP, IL11RA, IL12A, IL15, IL17RE, IL1B, IL1R1, IL21R, IL24, IL32, IL6, INAFM1, ING2, INHBA, INHBE, INKA1, INKA2, INMT, INPP1, INSC, INSYN2B, IRAK2, IRF1, ITGA1, ITGA2, ITGB3, ITM2B, ITM2C, ITPRIPL2, JAM3, JAZF1, JRKL, KATNAL1, KBTBD8, KCNAB3, KCNE4, KCNG1, KCNMA1, KCTD4, KDELR3, KIAA1755, KIF13A, KIRREL3, KISS1, KLF12, KLF2, KLHL29, KLHL38, KRT34, KRT80, KRTAP1-5, LAMC1, LARP6, LBH, LDB3, LGALS1, LHFPL6, LIPE, LMF2, LMO7, LOC728392, LOC730098, LOX, LPAR1, LPP, LRRC17, LRRC4, LRRC8C, LSM10, LSM11, LTBP2, LUM, LURAP1, LYPD1, MAB21L2, MAD2L1, MAFF, MAGEH1, MAML2, MAP1A, MAP1B, MAP3K20, MAPK12, MAPKBP1, MARCHF4, MARCKS, MBNL1, MBNL2, MCAM, MCOLN1, MDFIC, MET, MFAP4, MGARP, MGLL, MGST3, MICOS13, MICU3, MIF, MITF, MMP14, MMP19, MOB1B, MOB3C, MOK, MOSMO, MPDU1, MPP1, MPZL1, MRGPRF, MRTFA, MSANTD4, MSC, MSN, MSRB3, MT1E, MT2A, MXRA7, MXRA8, MYADM, MYBPHL, MYEOV, MYLK, NABP1, NAGS, NALF1, NANOS3, NAP1L5, NATD1, NDUFS2, NDUFV1, NEDD4, NEDD9, NEK7, NES, NFATC4, NFIL3, NFIX, NGF, NKX3-1, NOG, NOP10, NPAS2, NPR2, NR1D1, NR2F1, NR3C1, NR4A3, NRBF2, NRIP1, NSD2, NTF3, NTN3, NUPR1, NUS1, OAF, ODC1, OLFML3, OPTC, OR2S2, OSR1, P3H2, PAG1, PALM2AKAP2, PALS1, PARP3, PARVA, PCDH18, PCDH7, PCDHGC3, PCOLCE, PDCD1LG2, PDE10A, PDGFC, PDGFRL, PDHB, PDLIM2, PDLIM4, PDLIM5, PEAR1, PELI2, PELO, PFDN4, PHETA2, PHLDA1, PHLDA2, PIANP, PIGBOS1, PIGC, PKDCC, PKIG, PKNOX1, PLAU, PLCB4, PLEKHF2, PLEKHH3, PLIN2, PLK3, PMAIP1, POPDC3, POU2F2, PPFIBP1, PPM1M, PPOX, PRAF2, PRDM1, PRDM8, PRICKLE1, PRICKLE2, PRKAG1, PRKCA, PRMT6, PRR16, PRR5L, PRRX1, PRRX2, PRTFDC1, PSG4, PSMB8, PTGER1, PTGER2, PTGIR, PTGR3, PTGS1, PTX3, PURA, RABAC1, RACGAP1, RAF1, RALA, RAMP1, RANGRF, RASD1, RASGRF2, RASL10B, RASSF1, RASSF4, RBM43, RBMS3, RCAN1, RCN1, RCN3, RCVRN, RECK, REEP2, RFTN1, RFX2, RFX8, RGMB, RGS2, RIN2, RIN3, RMI2, RNF145, RNF152, RNF216, RNF217, RNF227, RTN2, RTP3, RUSC2, RWDD3, S100A2, S100A3, S100A4, S100A5, S100A6, SALL1, SAMD4A, SAT1, SCARF2, SCG5, SCHIP1, SDC3, SDHAF1, SELENOM, SELPLG, SEMA3A, SEMA3B, SEMA5A, SERPINB8, SERPINE1, SERTAD2, SF3B5, SFRP1, SGCA, SGK1, SH2D5, SH3PXD2A, SH3RF1, SH3RF3, SHC3, SHC4, SHISA4, SIGLEC15, SIGMAR1, SIX1, SKIDA1, SLC16A5, SLC1A2, SLC1A4, SLC23A2, SLC25A35, SLC25A37, SLC27A1, SLC35E4, SLC35G2, SLC35G6, SLC8A1, SLFN5, SMAD9, SMAP2, SMARCD3, SMIM18, SMIM3, SMIM43, SMPD1, SNAI1, SNAI2, SNCG, SOCS2, SORBS3, SOWAHC, SOX9, SPAAR, SPOCD1, SPON2, SPRED3, SPRY2, SPRY4, SSC5D, SSTR1, SSUH2, ST6GALNAC4, STAMBPL1, STAT5B, STEAP3, STIM1, STING1, STMP1, STOM, STPG1, STX1B, SYDE1, SYNC, SYNM, SYNPO, SYNPO2L, TAGLN, TANC1, TBX2, TBX3, TBXA2R, TCEA3, TCEAL9, TCF21, TCIM, TEK, TES, TEX2, TFEB, TFPI2, TGFB1, TGFB1I1, TGFB2, THRA, TICAM1, TICAM2, TIMP1, TLCD5, TLE4, TM4SF1, TMCC2, TMEM200A, TMEM200C, TMEM205, TMEM239, TMEM25, TMEM35B, TMEM42, TMEM47, TMEM91, TMEM92, TMEM98, TMOD3, TNFAIP3, TNFAIP8, TNFRSF1B, TNFSF4, TNS4, TOM1L2, TOMM6, TOR4A, TOX2, TP53INP2, TPM2, TPP1, TPX2, TRAPPC2B, TRAPPC3L, TRHDE, TRIM22, TRIM55, TRIM6, TRIM6-TRIM34, TRIM68, TRPV2, TSC22D2, TSEN15, TSHZ1, TSLP, TSPAN3, TSPAN5, TUBA1A, TWIST1, UBA7, UBASH3B, UBXN11, UNC5B, UPK1B, UQCC1, USE1, VAMP5, VCF1, VDR, VEGFC, VGLL3, VIM, VSIR, VWA5A, VXN, WDR45, WDR5B, WLS, WNK4, WNT5A, WNT5B, WTIP, ZBED2, ZBTB17, ZBTB18, ZC3H12C, ZEB1, ZEB2, ZFPM2, ZMYND10, ZNF16, ZNF181, ZNF212, ZNF230, ZNF284, ZNF358, ZNF503, ZNF597, ZNF70, ZNF836, ZNRD2, ZP1, ZSCAN12
Column: 13059_2021_2465_MOESM4_ESM.xlsx-NucS11-gene
Caption: in Additional file 1: Suppl. Notes, Fig. S16 and Additional files 2, 3 and **4**  Additional file 4. The lists of cell type-specific NucSs-genes for IMR90

Paper: PMC8390234 (part 6 of 6)
